Paper: PMC6290011
Gene lists read by software from the paper's tables and supplementary files (Rummagene). Names were converted to human gene symbols, whatever the organism studied; row order is not kept.

Column: 41419_2018_1232_MOESM8_ESM.docx-0-Gene
Caption: RNeasy Mini Kit (Qiagen) according to the manufacturer’s instructions. RNA intensity was assessed using 2**1**  Supplementary Table 1
Genes (10): ALDH1A3, BCL2A1, CD44, GAPDH, LYN, NOTCH1, OLIG2, PROM1, SOX2, WT1
